Source: Rummagene, which extracts columns of genes from supplementary tables. Genes are given as human symbols even where the study used another organism, and not in the table's order.

Genes (16): AREG BDNF CCNA2 CDK1 EREG FBLN7 FSHR INHBB MAPK4 MCM2 MMP20 NOX4 PTGFR PTGS2 SFRP4 TGFBR2
Column: 13048_2020_696_MOESM1_ESM.xlsx-Table_S1_-_qPCR_primers-Table_S1_List_of_primers_and_probes_used_for_qPCR_validation_of_RNAseq_results
Caption: A total of **2**  Additional file 1 : Supplemental Table S1: List of primers and probes used for qPCR validation of RNAseq results. Supplemental Table S2: RNAseq quality control metrics for each cohort presented as mean ± SEM (Range). Supplemental Table S3: All differentially expressed genes between MII-CC and GV-CC cohorts. Supplemental Table S4: Differentially expressed genes known to be regulated by LH, FSH, or both with their associated fold change, and number of gene sets that are found in following leading edge analysis. Supplemental Table S5: Previously identified genes implicated in oocyte maturation in vitro that were not differentially expressed in this study. Supplemental Table S6: Top 50 genes identified by leading edge analysis ranked by the number of unique gene-sets the gene was identified in. Supplemental Table S7: Normalized read counts of all samples

Genes (1650): A2ML1 AADAC AARD ABCA7 ABCA8 ABCG1 ABHD17C ABLIM1 ABTB2 ACAN ACAT2 ACOX2 ACP3 ACSL1 ACSM3 ACTA1 ACTA2 ACTC1 ACTG2 ACVRL1 ADA ADAM19 ADAM22 ADAMTS1 ADAMTS10 ADAMTS14 ADAMTS15 ADAMTS16 ADAMTS8 ADAMTS9 ADAMTSL1 ADAMTSL4 ADAP2 ADCY5 ADGRA2 ADGRD1 ADGRL3 ADGRV1 ADM2 ADORA1 ADPRH ADRB1 ADSS1 AGPAT4 AHNAK AIF1 AIF1L AJM1 AK7 AKAP6 AKR1B1 AKR1C2 AKR7A3 ALAS2 ALDH18A1 ALDH1A3 ALDH1L1 ALDH1L2 ALDOC ALOX15B ALOX5 ALPK2 ALX4 AMDHD1 AMH AMHR2 AMT ANGPT2 ANGPTL1 ANGPTL2 ANK2 ANKLE1 ANKRD18B ANKRD22 ANKRD37 ANLN ANXA3 AOAH AOC2 AOX1 APBB1IP APOA1 APOBEC3A APOBEC3B AQP1 AQP10 AQP9 ARAP3 ARC AREG ARHGAP11A ARHGAP11B ARHGAP15 ARHGAP22 ARHGAP25 ARHGAP29 ARHGAP6 ARHGAP9 ARHGEF16 ARHGEF26 ARHGEF39 ARHGEF4 ARHGEF5 ARK2C ARL4C ARL9 ARMH4 ARPP21 ARVCF ASB2 ASB9 ASF1B ASIC1 ASPHD1 ASPM ASRGL1 ASS1 ASTN2 ATAD5 ATP5IF1 ATP8B4 ATP9A AUNIP AURKA AURKB BAIAP2L2 BCAS1 BCL11A BCL2A1 BDKRB2 BDNF BEAN1 BEST3 BGN BHLHA15 BHMT2 BICDL2 BIRC5 BIRC7 BLM BMI1 BMP2 BMP3 BMP8B BRCA1 BRCA2 BRINP1 BRINP2 BRIP1 BRME1 BUB1 BUB1B BUB1B-PAK6 C11orf91 C1QA C1QC C1QL3 C1QTNF1 C1QTNF3 C1orf162 C2orf15 C3AR1 C5AR1 C6orf52 CA12 CA2 CA3 CABLES1 CACNA1B CACNA1C CACNB2 CAMK1D CAMK2B CAP2 CAPS2 CASP1 CASR CAV1 CBLN1 CBS CCDC150 CCDC34 CCDC74A CCDC74B CCDC85B CCDC88C CCL20 CCL4 CCL4L2 CCM2L CCN1 CCN2 CCN4 CCNA1 CCNA2 CCNB1 CCNB2 CCNE2 CCR1 CCR5 CCR7 CCRL2 CD163 CD200 CD200R1L CD226 CD24 CD300A CD300E CD302 CD4 CD48 CD52 CD53 CD68 CD86 CD8A CD93 CDC14B CDC20 CDC25A CDC25C CDC45 CDC6 CDCA2 CDCA3 CDCA4 CDCA5 CDCA7L CDCA8 CDCP1 CDH1 CDH12 CDH15 CDH24 CDH3 CDHR1 CDK1 CDK15 CDK5 CDKN1C CDKN3 CDO1 CDT1 CEACAM21 CEBPA CEL CELA2A CELA2B CENATAC CEND1 CENPA CENPE CENPF CENPH CENPK CENPM CENPQ CENPU CENPW CEP55 CEP72 CERS1 CFAP298-TCP10L CFAP92 CFB CFH CGAS CGREF1 CHAC1 CHADL CHAF1A CHAF1B CHEK1 CHODL CHRD CHRM4 CHRNA5 CHRNA6 CHRNB4 CHRND CHST1 CHST13 CHST15 CHST4 CHST8 CHTF18 CIMAP1B CIP2A CIT CKAP2 CKAP2L CKMT1A CKMT2 CKS1B CKS2 CLDN1 CLDN6 CLEC10A CLEC18A CLEC18B CLEC18C CLEC3B CLEC4M CLEC5A CLSPN CMBL CNN1 CNNM2 CNTNAP3 COBLL1 COL15A1 COL16A1 COL18A1 COL1A1 COL23A1 COL4A5 COL6A3 COL8A1 COL8A2 COL9A1 COLEC12 CORO6 COXFA4L3 CPA4 CPM CPNE7 CPXM1 CPZ CR1 CRABP1 CRB1 CRHBP CRIPTO CRIPTO3 CRISPLD2 CRLF1 CRYBG1 CRYGD CRYZL2P-SEC16B CSF1 CSF2RA CSF3R CSMD2 CSPG4 CSPG5 CSPP1 CSRP2 CST2 CST7 CTH CTNNA2 CTSV CUL4B CXCL6 CXCR1 CXCR2 CXCR4 CYBB CYP17A1 CYP1B1 CYP39A1 CYP3A4 CYP3A43 CYP3A5 CYP51A1 CYTH4 DAAM2 DACH2 DACT1 DACT2 DAND5 DAPK1 DAW1 DCLK1 DCLK3 DCN DDIAS DDIT4 DDIT4L DENND2A DEPDC1 DEPDC1B DEPP1 DERL3 DGKI DGLUCY DHCR24 DHCR7 DHFR DHRS9 DIAPH3 DIXDC1 DLG2 DLGAP1 DLGAP5 DLK1 DLX5 DMAC1 DMBT1 DMBX1 DMKN DNA2 DNAH2 DNAJC1 DNAJC22 DOCK2 DOK2 DOK3 DPF3 DPP4 DPY19L3 DPYD DRD4 DRP2 DSC2 DSC3 DSCC1 DSE DSP DTL DTX1 DUOX1 DUOX2 DUOXA1 DUOXA2 DUSP2 DUSP26 DYSF E2F1 E2F2 E2F8 EBF4 EBI3 EBP ECEL1 ECT2 EDNRB EEIG2 EEPD1 EFCAB11 EFEMP1 EFHC2 EGFL8 EGR4 ELAPOR2 ELAVL2 ELOVL5 EMB EME1 EMILIN2 EMILIN3 EML5 EMP1 EMX2 ENC1 ENG ENKUR ENO3 ENPP1 ENPP2 ENPP3 ENTREP1 EPAS1 EPB41L3 EPHA3 EPHA4 EPHB2 EPHB3 EPHX1 EPHX3 EPN3 EPS8L3 ERC2 ERCC6L EREG ERG ERICH5 ERN1 ESCO2 ESPL1 ESR1 ESR2 ETHE1 ETNK2 ETV4 EXO1 EXOC3L1 EXOC3L4 EYA2 EYA4 F13A1 F2R F2RL1 F2RL3 F3 F5 FAM107A FAM111B FAM124A FAM13C FAM171A2 FAM216B FAM227A FAM241A FAM241B FAM43A FAM53B FAM78A FANCA FANCB FANCD2 FANCG FANCI FAT3 FBLN1 FBLN2 FBLN7 FBXO15 FBXO43 FBXO5 FCAR FCER1G FCGBP FCGR2A FCGR2B FCGR3A FCN1 FDPS FERMT3 FGF7 FGFBP2 FGR FHDC1 FHL2 FIBCD1 FIBIN FILIP1 FKBP11 FLNC FLRT3 FLT1 FLYWCH1 FMNL1 FNDC11 FNDC5 FOLR2 FOXG1 FOXM1 FOXN2 FPR1 FPR2 FPR3 FREM1 FRK FRMD4A FRY FSCN2 FSHR FSTL4 FXYD5 FZD4 FZD7 GABBR2 GABRA3 GABRA5 GABRB1 GABRB3 GAL3ST3 GALNT15 GALNT16 GALNT2 GALNT9 GAP43 GAREM1 GAS2L3 GASK1A GATM GBX2 GCHFR GCNA GCNT1 GDF3 GDF5 GEM GFI1 GFRA3 GGH GIMAP5 GIMAP6 GINS1 GINS2 GINS4 GIPC2 GJA5 GK GK3 GK5 GKAP1 GLB1L2 GLB1L3 GLDC GLDN GLIS2 GLRA2 GLYATL1 GMFG GMPR GNA15 GNLY GNMT GOLGA6L10 GOLGA6L9 GPBAR1 GPC2 GPC5 GPNMB GPR156 GPR158 GPR17 GPR3 GPR35 GPR55 GPR65 GPRC5A GPX3 GRAMD1C GREB1 GREM1 GRM8 GSDMD GSTA1 GSTA2 GSTA5 GSTO2 GTSE1 GXYLT2 GYPB H1-1 H1-5 H2AX H2AZ1 H2BC21 H4C3 HAL HAPLN1 HAPLN3 HASPIN HAUS8 HCK HCLS1 HCN1 HCRTR1 HCST HDC HELLS HES1 HGF HIC1 HIF3A HJURP HK3 HLA-DQA1 HMGA2 HMGB1 HMGB2 HMGB3 HMGCLL1 HMGCS1 HMGN5 HMMR HMOX1 HOMER1 HOOK1 HOPX HOXD10 HOXD11 HPGD HPR HPX HROB HS3ST3A1 HS6ST1 HSD11B1 HSD11B2 HSD17B1 HSPA6 HTR1B HTR7 HTRA1 HTRA4 HYDIN ICAM5 ICOSLG ID2 ID3 IDH2 IFFO2 IFI30 IFI35 IFIT2 IFITM1 IGSF10 IGSF6 IGSF9 IHH IKZF1 IKZF2 IL10RA IL11RA IL17RB IL18BP IL18R1 IL1A IL1B IL1R1 IL1R2 IL1RAPL1 IL1RN IL21R IL24 IL2RB IL2RG IL33 IL33R IL4I1 IL4R IL6ST INHBA INHBB INPP5D INSIG1 INSM1 IQGAP3 IQSEC2 IRAK2 IRAK3 ISG15 ITGA10 ITGA11 ITGA2 ITGAV ITGAX ITGB1BP2 ITGB3 ITGB5 ITIH5 ITIH6 ITK ITPKA ITPRIPL1 JAG1 JAK3 JAKMIP2 JAML KANK4 KCNA4 KCNA5 KCNE1 KCNE5 KCNF1 KCNG1 KCNG2 KCNH3 KCNIP4 KCNK1 KCNMB2 KCNN3 KCNQ1 KCTD6 KHDC1 KHDRBS3 KIAA1217 KIF11 KIF14 KIF15 KIF17 KIF18A KIF18B KIF20A KIF20B KIF22 KIF23 KIF24 KIF2C KIF4A KIFC1 KL KLHDC8A KLHDC9 KLHL29 KLHL32 KLHL5 KLHL6 KLK1 KLK10 KLK15 KLK3 KNL1 KRABD1 KRT18 KRT7 KRT8 KYNU L1CAM LAIR1 LAMA2 LAMA4 LAMA5 LAMB1 LAPTM4B LAPTM5 LARGE2 LAYN LBH LCP1 LCP2 LCT LDLRAD4 LEFTY1 LEFTY2 LGALS12 LGR6 LHCGR LHFPL6 LIG1 LILRA5 LILRA6 LILRB1 LILRB2 LILRB3 LIMS2 LIMS3 LIMS4 LIN9 LIPE LMNB1 LMNTD1 LMO7 LNX1 LOC728392 LOXL1 LPAR3 LPIN1 LPL LRFN1 LRIG3 LRP3 LRRC17 LRRC2 LRRC20 LRRC45 LRRIQ1 LRRK2 LRRN2 LRRN3 LSP1 LSS LST1 LUM LUZP2 LY75-CD302 LYL1 LYNX1 LYPD1 LYPD6 LYSMD2 LYVE1 LYZ LZTS1 MAB21L1 MACF1 MACROH2A2 MAD2L1 MAGEB3 MAGED2 MAGI1 MAL MAMDC2 MANSC1 MAOB MAP2K6 MAP3K6 MAP6D1 MAPK13 MAPK4 MARCO MASP1 MATN2 MBOAT1 MBOAT7 MCM10 MCM2 MCM3 MCM4 MCM5 MCM7 MCM8 MDFI MDK MEGF6 MEIS3 MELK MELTF MEOX1 MEST MET METTL24 MEX3A MEX3B MFAP2 MGAT3 MGAT4A MGP MGST3 MICOS10-NBL1 MIS18BP1 MKI67 MLLT11 MLPH MLXIPL MMD MMP11 MMP20 MMP28 MMS22L MND1 MNS1 MOBP MOCOS MOXD1 MPEG1 MPV17L MRAP2 MRC1 MRO MS4A4A MS4A6A MS4A7 MSC MSH5 MSMO1 MSMP MSR1 MT1A MT1M MT3 MTFR2 MTNR1B MTSS2 MTTP MTUS2 MUC1 MVD MVK MXD3 MYBL2 MYCBPAP MYCN MYH11 MYL7 MYLK MYO1F MYO1G MYO5B MYOF MYT1 MYZAP NANOG NASP NAV2 NBL1 NCAPD2 NCAPG NCAPG2 NCAPH NCF2 NCF4 NCKAP1L NDC80 NDP NDRG2 NEBL NEFL NEIL1 NEIL3 NEK10 NEK2 NELL2 NEXN NFAM1 NFASC NFATC2 NFIA NFIB NHSL2 NIBAN1 NID2 NINJ2 NKAIN1 NKAIN3 NKAIN4 NKD1 NLGN3 NLRP3 NLRP9 NNAT NOD2 NOS2 NOS3 NOSTRIN NOX4 NPAP1 NPAS2 NPAS4 NPC1L1 NPL NPTX1 NPTXR NQO1 NR0B1 NR1D1 NR1I2 NR2F1 NR3C1 NR4A2 NR4A3 NRCAM NRIP2 NRK NRP2 NSD2 NSDHL NSG1 NTM NTN4 NUAK2 NUDT1 NUDT10 NUDT16 NUF2 NUP210 NUP62CL NUSAP1 NXNL2 NXPH4 ODAD2 OGDHL OIP5 OLFM2 OLFML3 OLR1 OPN3 OR13A1 OR7A5 ORC1 ORC6 OSBPL10 OSBPL6 OSGIN1 OSMR P4HA3 PADI3 PAK3 PALLD PALM2AKAP2 PAMR1 PAPPA PAQR5 PARD6A PARP1 PARPBP PARVG PASK PBK PCDH18 PCDH19 PCDHGA2 PCED1B PCK2 PCLAF PCP4L1 PCSK5 PCSK6 PCSK9 PCYT2 PDCD1LG2 PDE1B PDE3A PDE4DIP PDE6A PDE7B PDE9A PDGFB PDK4 PDLIM3 PEAK1 PEAK3 PEAR1 PECAM1 PERP PFKFB4 PGM5 PHEX PHKG1 PHLDB2 PHOSPHO1 PHYHIPL PIERCE1 PIEZO1 PIF1 PIK3AP1 PIK3CG PIK3R5 PILRA PILRB PIM1 PIMREG PIR PITPNC1 PITPNM2 PITX2 PKD1L1 PKMYT1 PKNOX2 PKP3 PLA2G1B PLA2G4A PLA2G4C PLA2G7 PLAAT5 PLAT PLAU PLB1 PLCB1 PLCG2 PLCXD2 PLCXD3 PLEK PLEKHB1 PLEKHG5 PLIN1 PLIN2 PLK1 PLK4 PLN PLSCR4 PLXDC1 PLXND1 PMAIP1 PMEL PNMA2 PNPLA3 PNPLA7 POC1A PODNL1 PODXL POLE POLE2 POLQ POLR1G POPDC2 PPARGC1A PPIH PPM1L PPP1R12B PPP1R14C PPP1R1A PPP1R1C PPT2 PRAG1 PRB1 PRB2 PRB4 PRC1 PRDM1 PRDM15 PRDM6 PRDM8 PRKX PRLHR PRLR PROCR PROM1 PRR11 PRR15 PRR36 PRRG1 PRRT1 PRRT2 PRRX1 PRSS12 PRSS3 PRSS35 PRTG PRUNE2 PSAPL1 PSAT1 PSMC3IP PSRC1 PTCHD1 PTGFR PTGS1 PTGS2 PTHLH PTK2B PTPN5 PTPRC PTPRD PTPRN PTPRZ1 PTTG1 PTX3 PYCARD PYGL RAB17 RAB9B RAC2 RACGAP1 RAD51 RAD51AP1 RAD54L RALGAPA2 RAMP1 RAPGEF3 RAPGEF4 RAPSN RARRES2 RASA3 RASD1 RASGEF1A RASGEF1C RASGRP3 RASL11B RASL12 RBM20 RBM24 RBP1 RCSD1 RDH10 RECQL4 REG3G RET RFC4 RFC5 RGS5 RGS9BP RHBDL3 RHBG RHOBTB1 RHOH RHOJ RHOU RHOV RHPN2 RIBC2 RIMS3 RIMS4 RIPK4 RMI2 RNASE1 RNASE6 RNASEH2A RNF103-CHMP3 RNF207 RNFT2 ROBO2 ROR1 RORB RRM2 RTKN2 RTL9 RTN4RL1 RUFY4 RUNX1T1 RYR2 RYR3 S100A12 S100A3 S100A4 S100A8 S100A9 S100B S1PR3 S1PR4 SACK1D SAMD12 SAMD15 SAMSN1 SAPCD2 SARDH SARM1 SASH3 SAT1 SAXO5 SBK1 SC5D SCARA3 SCARB1 SCARF1 SCUBE2 SDS SEC14L2 SEC14L5 SECTM1 SELENBP1 SELENOP SELL SEMA4A SEMA5B SEMA6C SEMA7A SERPINA1 SERPINA3 SERPINE2 SERPINF2 SERTAD4 SESN3 SFRP1 SFRP4 SGO1 SGO2 SGPP2 SH2B3 SH2D2A SH2D3C SH3GL2 SH3RF2 SH3TC1 SH3TC2 SHANK2 SHB SHOX2 SHROOM4 SIGLEC1 SIGLEC11 SIGLEC7 SIGLEC9 SIM2 SKA1 SKA3 SKP2 SLA SLAMF7 SLAMF8 SLC11A1 SLC12A5 SLC12A8 SLC14A1 SLC16A14 SLC16A7 SLC1A6 SLC22A31 SLC25A10 SLC25A34 SLC25A43 SLC26A9 SLC27A2 SLC28A3 SLC2A5 SLC2A6 SLC37A1 SLC37A2 SLC37A4 SLC38A4 SLC38A5 SLC38A8 SLC44A4 SLC44A5 SLC46A2 SLC48A1 SLC49A3 SLC4A1 SLC5A8 SLC6A17 SLC6A6 SLC6A9 SLC7A2 SLC7A5 SLC8A1 SLC8A3 SLCO2A1 SLCO3A1 SLCO4C1 SLFN11 SLFN13 SLIT2 SLITRK2 SLITRK6 SMAD9 SMARCD3 SMC2 SMC4 SMIM10L2B SMPDL3B SNAI2 SNX20 SOCS1 SORBS2 SORL1 SOWAHC SOX13 SOX4 SOX5 SOX9 SPAG5 SPAG6 SPARCL1 SPATA31C2 SPATA31H1 SPC24 SPC25 SPDL1 SPDYE18 SPECC1 SPHKAP SPI1 SPOCK2 SPP1 SPRED3 SPRR2A SPRR2B SPRR2E SPRR2F SPRY1 SPRY2 SPRY3 SPSB4 SPTSSB SQLE SRGN ST6GAL1 ST6GALNAC1 ST8SIA1 ST8SIA5 STAB1 STAP2 STAR STARD4 STARD8 STC2 STEAP3 STEAP4 STIL STIMATE-MUSTN1 STMN1 STMN3 STOX1 STRIP2 STX11 STXBP1 SUCNR1 SULF1 SULT1C4 SUSD3 SYCE2 SYK SYNE2 SYNGR3 SYNPO2 SYP SYT13 SYT2 SYTL2 SYTL5 TACC3 TAF7L TAFA2 TAFA3 TAGAP TAGLN TASL TBL1X TBXA2R TCAF2 TCEA3 TCF19 TCF7 TCN2 TEAD2 TEDC1 TEDC2 TENM4 TENT5B TESK2 TET1 TFPI TFPI2 TFR2 TGFBI TGFBR3 TGIF2-RAB5IF TGM4 THBD THEM5 THSD7B TICAM2 TICRR TIGD4 TIMELESS TINAGL1 TK1 TKTL1 TLL2 TLN2 TLR2 TMC5 TMC7 TMED8 TMEFF1 TMEM106C TMEM117 TMEM132A TMEM132B TMEM154 TMEM163 TMEM171 TMEM184A TMEM229A TMEM26 TMEM35A TMEM44 TMEM45A TMEM52B TMEM97 TMOD1 TMPO TMPRSS9 TMSB15A TMSB15B TMT1B TNC TNFAIP3 TNFRSF10C TNFRSF11A TNFRSF11B TNFRSF19 TNFRSF1B TNFRSF6B TNFRSF9 TNFSF11 TNFSF13B TNFSF4 TNFSF8 TNIK TNNI3 TONSL TOP2A TOR4A TP53 TPD52L1 TPX2 TRABD2A TRABD2B TRAF3IP3 TRAIP TREM2 TRIB3 TRIM16 TRIM36 TRIM43 TRIP13 TROAP TRPC3 TRPC4 TRPC6 TRPS1 TRPV4 TSPAN12 TSPAN13 TSPAN15 TSPAN2 TSPAN33 TSPAN6 TSPAN7 TSPAN9 TTC27 TTC39A TTK TTYH1 TTYH2 TYMP TYMS TYROBP UBE2C UBE2T UBXN8 UHRF1 UMODL1 UNC13A UNG USH1G USP2 USP35 UST VASH2 VCAM1 VEGFC VIT VMO1 VSIG4 VSTM2L VSTM4 VTN VWA1 VWF VXN WDR62 WDR76 WEE1 WIF1 WNK2 WNT1 WNT11 WNT2B WNT3 WNT3A WNT5B WNT9B WWOX XIRP1 XRCC2 XRCC3 YPEL1 ZBTB7C ZBTB8B ZCCHC12 ZCWPW2 ZFYVE28 ZGRF1 ZMAT4 ZNF114 ZNF185 ZNF189 ZNF219 ZNF233 ZNF280A ZNF358 ZNF367 ZNF423 ZNF442 ZNF488 ZNF492 ZNF519 ZNF576 ZNF695 ZNF714 ZNF90 ZPLD1 ZWINT
Column: 13048_2020_696_MOESM1_ESM.xlsx-Table_S3_-_All_DE_genes-Table_S3_All_differentially_expressed_genes_between_MII-CC_and_GV-CC_cohorts

Genes (50): ANLN AURKB BIRC5 BUB1 CCNA2 CCNB1 CCNB2 CDC20 CDC45 CDC6 CDK1 CENPF CKS1B CKS2 COL1A1 DLGAP5 DTL FANCI FOXM1 HMGB2 KIF22 KIF23 KIF2C LMNB1 MCM10 MCM2 MCM3 MCM4 MCM5 MCM7 MKI67 MYBL2 NASP NUSAP1 PLK1 RACGAP1 RAD51 RAD54L RRM1 RRM2 SPAG5 STMN1 TK1 TOP2A TPX2 TRIP13 TYMS UBE2C UHRF1 ZWINT
Column: 13048_2020_696_MOESM1_ESM.xlsx-Table_S6_-_All_LEA_genes-Table_S5_Top_50_genes_identified_by_leading_edge_analysis_ranked_by_the_number_of_unique_gene_sets_the_gene_was_identified_in

Genes (17): ACVRL1 ALAS2 ALDH1A3 CA12 CD200R1L CELA2B ENPP3 FHDC1 HDC LGALS12 LPAR3 LRRN3 MMP28 S1PR4 SIGLEC1 SLC38A8 SLCO4C1
Column: 13048_2020_Article_696.nxml--Enriched_in_MII-CC_Cohort
Caption: were associated with oocyte maturation in both this study and in previous literature (Table **3**)  Potential oocyte maturation biomarkersADAMTS1Yerushalmi et al. 2014 [20]ANK2ANKRD57AOC2AREGBDNFBMP2BUB1Feuerstein et al. 2012 [24]C10orf10CCDC99CDH3COX2Anderson et al. 2009 [23]Wathlet et al. 2011 [25]CRHBPDHCR24DSEF2RL1FSHRGABRA5GLRA2GPXGREM1HSD11B1ID2ID3ITGB3ITPKALHCGRMAOBMGPNDPNID2NKAIN1NOS2PALLDPTX3SERPINE2SFRP4SPOCK2STARTLL2TNFSF4TSPAN7

Genes (19): ASB9 CDH3 CLEC18A COL9A1 CRIPTO DRP2 GABRA3 GLRA2 KLK3 LEFTY1 LRRC2 MMP20 NOX4 RHOV SFRP4 SPRR2E SPRR2F THEM5 VIT
Column: 13048_2020_Article_696.nxml--Unnamed_3

Genes (41): ADAMTS1 ANK2 AOC2 AREG BDNF BMP2 BUB1 CDH3 CRHBP DEPP1 DHCR24 DSE F2RL1 FSHR GABRA5 GLRA2 GREM1 HSD11B1 ID2 ID3 ITGB3 ITPKA LHCGR MAOB MGP MT-CO2 NDP NID2 NKAIN1 NOS2 PALLD PTX3 SERPINE2 SFRP4 SOWAHC SPDL1 SPOCK2 STAR TLL2 TNFSF4 TSPAN7
Column: 13048_2020_Article_696.nxml--Gene_ID

Paper: PMC7425158
